Paper: PMC11172877
Source: Rummagene, which extracts columns of genes from supplementary tables. Genes are given as human symbols even where the study used another organism, and not in the table's order.

Column: ijms-25-06054.nxml-Table_1-Spearman_Rho_Values
Genes (14): ABHD4 CDYL2 COPS7A DPM2 GSG1 JMJD7 LIN9 OFD1 PHKA2 PRMT7 ST3GAL4 TAL2 TRMT9B ZDHHC7
